Paper: PMC12189663
Source: Rummagene, which extracts columns of genes from supplementary tables. Genes are given as human symbols even where the study used another organism, and not in the table's order.

Column: bioengineering-12-00624.nxml-Table_2-Location_Method
Genes (8): C12orf57 C2 C3 C4A C5 C6 C7 C9
